Source: Rummagene, which extracts columns of genes from supplementary tables. Genes are given as human symbols even where the study used another organism, and not in the table's order.

Genes (49): ADAMTSL1, ALPL, ARHGAP21, BEST3, C1orf167, CALN1, COL1A1, DUSP6, EP300, EPB41, ERLEC1, EVC, EVC2, FGF12, FGF20, FGF23, FGF3, FGFR1, FGFR2, FOXO3, GHR, GLI2, HDAC4, HSPG2, IGF1, JAG1, KAT6B, LTBP2, MMP13, MYH1, MYH8, MYO1H, NBPF8, NBPF9, NCOR2, NFATC1, NOTCH3, NOTCH4, NUMB, PLXNA2, PSEN2, RASA2, RORA, SMAD6, SSX2IP, TBX5, TCF21, TGFB3, WNT3A
Column: jcm-12-03212.nxml--Frequency_of_Gene_in_Search
Caption: study, there are 53 genes linked with skeletal Class III malocclusion, as presented in **Table 1**  The list of identified skeletal Class III malocclusion-associated genes42FGFR2KAT6BMYO1HPLXNA2SSX2IP1ADAMTSL1ALPLARHGAP21BEST3C1orf167CALN1COL1A1DUSP6EP300EPB41ERLEC1EVCEVC2FGF12FGF20FGF23FGF3FGFR1FOXO3GHRGLI2HDAC4HOXCHSPG2IGF1JAG1LTBP2MMP13MYH1MYH8NBPF8NBPF9NCOR2NFATC1NOTCH3NOTCH4NUMBPSEN2RASA2RORASMAD6TBX5TCF21TGFB3WNT3A

Paper: PMC10179046
